Paper: PMC7943725
Source: Rummagene, which extracts columns of genes from supplementary tables. Genes are given as human symbols even where the study used another organism, and not in the table's order.

Column: Table_2.xlsx-Supplemental_Table_2-Supplemental_Table_2_The_result_of_differential_expression_analysis_on_GSE90598_dataset
Caption: Click here for additional data file
Genes (1281): A2M AAAS AACS ABCB10 ABCB9 ABCD4 ABCG4 ABTB2 ACAD10 ACADSB ACBD6 ACBD7 ACCS ACOT1 ACOT4 ACSM6 ACTN3 ACTR1A ADAMTS8 ADAMTSL3 ADARB2 ADCY4 ADCY7 ADD3 ADPGK ADPRHL1 ADPRS AGAP5 AGBL4 AGO3 AGO4 AGTRAP AHCTF1 AIRIM AK2 AK5 AKAP13 AKAP5 ALDH2 ALDH4A1 ALDH6A1 ALG6 ALG8 ALKBH2 ALOX5 ALOX5AP ALPK3 AMIGO1 AMN1 ANAPC15 ANAPC5 ANAPC7 ANGEL1 ANK3 ANKRD10 ANKRD22 ANKRD34A ANKRD34C ANKS1B ANO4 ANO6 ANP32A ANXA11 ANXA7 APAF1 APBB1 APH1A ARAP1 ARHGAP11B ARHGAP30 ARHGAP5 ARHGDIB ARHGEF10L ARHGEF40 ARID2 ARL3 ARL6IP4 ARNT ARPP19 ARRB1 ASAP3 ASPHD1 ATAD1 ATE1 ATF7 ATF7IP ATG16L2 ATL1 ATM ATOH7 ATP10A ATP13A2 ATP1B1 ATP5MK ATP6V0C ATP8A2 AURKAIP1 AVIL AVPI1 B2M BAZ1A BAZ2A BBOX1 BDNF BEST3 BICD1 BIN2 BLM BNIP2 BORA BRCA2 BRI3BP BTBD10 BTBD8 BTG1 BUD13 C10orf120 C10orf67 C10orf88 C11orf68 C11orf87 C12orf42 C14orf93 C1QA C1QB C1QC C1QL3 C1QTNF4 C1R C1RL C1S C1orf115 C1orf122 C1orf162 C1orf198 C2CD2L CA7 CABP1 CACNA1E CACNB3 CACNG3 CALML3 CALML4 CALY CAMK1D CAMK1G CAMK2G CAMK2N1 CAMKK2 CAPN5 CARMIL2 CARNS1 CASP4 CASZ1 CATSPER1 CBFB CBX5 CCDC15 CCDC177 CCDC18 CCDC186 CCDC77 CCDC85B CCKBR CCNA1 CCNL2 CCNY CCP110 CCS CCSER2 CD101 CD163 CD1C CD276 CD4 CD44 CD55 CD58 CD63 CD84 CDC42BPB CDC42EP2 CDC42SE1 CDC7 CDC73 CDKN1C CDKN3 CELF3 CENATAC CEND1 CENPF CEP128 CEP152 CEP170B CEP57 CEP83 CEPT1 CES4A CFAP251 CFHR5 CFL2 CHAC1 CHD1L CHD2 CHD4 CHD5 CHD9 CHFR CHGA CHI3L1 CHI3L2 CHRM1 CHRM4 CHRNB2 CHST1 CHST11 CHTOP CIITA CISD1 CKAP2 CKLF CKMT1A CKMT1B CKS1B CLCA4 CLDN10 CLEC2B CLEC2D CLEC4D CLEC7A CLSTN1 CMKLR1 CMTM3 CNN3 CNNM1 CNNM2 CNOT2 CNTN2 CNTN5 COP1 COX8A CPAP CPNE6 CPSF7 CRADD CRAMP1 CREBZF CRTAC1 CRY1 CRYZ CSF1 CSF3R CSRP1 CTDSP2 CTDSPL2 CTSC CTSK CTSS CUBN CUTC CUX2 CYB5R2 CYB5R5 CYP46A1 CYP4X1 DCAF6 DCAF8 DCLRE1B DCPS DDAH1 DDI2 DDIT4 DDN DDX23 DDX24 DDX55 DDX59 DEAF1 DENND2B DERA DESI2 DET1 DGKZ DHCR24 DHCR7 DHRS4L2 DHX37 DIRAS3 DISC1 DISP1 DISP2 DKK3 DLG2 DLG5 DLGAP3 DNAJC6 DNALI1 DNASE1 DNHD1 DOCK1 DOCK7 DOCK9 DPH5 DPH6 DPYSL4 DRAM2 DRC8 DUOXA2 DUSP12 DUSP29 DUSP6 DUSP8 DYNC1H1 DYNC2H1 DYRK4 E2F8 ECHS1 EED EFS EIF2D ELAPOR1 ELK4 EMG1 EML3 EMP1 EMX2 ENKUR ENTPD1 EP400 EPHA10 EPHX1 EPHX4 EPS15 EPSTI1 ERCC4 ERH ESPL1 ETS1 ETV6 EXOSC10 EXOSC8 EXTL1 F2 FAAH FABP3 FAM111A FAM131C FAM13C FAM171A1 FAM174B FAM181B FAM186A FAM20B FAM216A FAM241B FAM76B FAM81A FANCI FBXL15 FBXO2 FBXO33 FBXO42 FBXO44 FBXW8 FCER1G FCGR2A FCMR FEM1B FES FGD6 FGF4 FGFR1OP2 FGFR2 FIBIN FIRRM FJX1 FKBP3 FLRT2 FLT3 FLVCR2 FMN1 FMNL3 FMOD FNBP4 FNDC10 FOLH1 FOLR2 FOS FOXR1 FRA10AC1 FSAF1 FTH1 FUBP1 FUS FUT8 GABRA5 GABRD GABRG3 GAD2 GALNT18 GALNT6 GALNT9 GANC GAS2L3 GBP1 GBP2 GDF10 GEMIN2 GHITM GINS3 GJB3 GJB6 GJC2 GJD2 GLB1L3 GLS2 GLT1D1 GLUD1 GNG2 GNG3 GNG5 GNL2 GNPAT GOLGA7B GON4L GORAB GOT1 GPATCH2 GPHRA GPR183 GPR26 GPR61 GPR65 GREM1 GREM2 GRIK3 GRIP1 GRM5 GSTM2 GSTM3 GSTM5 GSTO2 H2AC19 H2AC20 H2BC21 H3C13 H3C15 H4C15 HACD3 HAPLN2 HAUS4 HDAC1 HDGFL3 HEATR1 HEATR3 HELLS HERC1 HEXA HHIPL1 HIF1AN HK1 HLX HMGB1 HMGN2 HMOX2 HNRNPA1 HNRNPF HNRNPR HNRNPUL2 HOOK1 HP1BP3 HPCA HPCAL4 HPSE2 HRNR HS3ST4 HS6ST3 HSPA12A HSPB8 HTR2A HTR3B ID3 IDH2 IDH3A IDI1 IFFO1 IFI16 IFI44 IFI44L IFIT3 IFNG IFT25 IFT81 IFTAP IGSF8 IL12RB2 IL18 IL18BP INA ING1 INPP5A INPPL1 INTS3 INTS4 IPO13 IPO8 IPO9 IQSEC3 IRAG1 IRAK4 IRF2BP2 IRF9 ITFG2 ITGAL ITGAM ITGAX ITGB3BP ITPK1 ITPKA ITPR2 IVNS1ABP JAKMIP3 JCAD JPH4 JTB JUN KANSL2 KATNB1 KCNA1 KCNAB2 KCNC1 KCNC2 KCNH1 KCNH3 KCNH5 KCNIP2 KCNJ9 KCNMA1 KCTD12 KCTD3 KCTD5 KDM5A KHDC4 KHDRBS1 KIAA0040 KIAA1549L KIF14 KIF22 KIF5A KIF5B KIFBP KIRREL3 KLC2 KLF17 KLHDC7A KLHDC8A KLHL25 KLHL27 KNDC1 KNTC1 KRT72 KRTCAP2 KSR2 LAMTOR2 LAPTM5 LARP6 LAX1 LBR LCE4A LDB1 LDB3 LDHAL6B LDLRAD3 LIN9 LIPA LMBR1L LMO2 LMO7 LPAR3 LPAR6 LPCAT3 LPCAT4 LPGAT1 LPXN LRIG2 LRP1 LRRC20 LRRC7 LRRK2 LRTM2 LTB4R LYPLAL1 LYSET LYST LYZ MACF1 MAGOH MAGOHB MAML2 MAN1A2 MAP10 MAP1A MAP3K9 MAP4K2 MAP7D1 MAPKAPK5 MARK3 MBD6 MBNL2 MCL1 MDM4 MESD METRN METTL17 METTL21C METTL22 METTL25B METTL3 MFN2 MFSD2A MGA MGP MICAL2 MICU1 MIGA1 MIIP MIS18BP1 MLF2 MLXIP MMP14 MMP26 MNDA MNS1 MOAP1 MOB3C MON2 MORN1 MOV10 MPI MPP7 MR1 MRE11 MRPL11 MRPL20 MS4A14 MS4A4A MS4A6A MS4A7 MSANTD2 MSI1 MT1B MT4 MTA1 MTERF2 MTF2 MTMR11 MTR MTRF1 MTUS2 MUC1 MUC5B MVK MYBPC1 MYBPH MYEF2 MYO5A MYO7A MYOD1 MYOG MYRF NAA25 NAA40 NACA NALF1 NANOGP8 NASP NAV3 NBPF1 NBPF11 NBPF12 NBPF14 NBPF15 NBPF19 NBPF20 NBPF26 NBPF9 NCAPD2 NCAPD3 NCF2 NCKAP1L NDFIP2 NECTIN1 NEDD1 NEGR1 NELL1 NEMP1 NEO1 NES NET1 NEURL1 NFATC2IP NFRKB NHERF2 NHLRC3 NID1 NIPA1 NIPAL3 NIT1 NKAPD1 NKX6-2 NLRC5 NMB NMNAT2 NMT2 NOS1 NOTCH2 NOVA1 NPAT NPFF NPIPB8 NPL NR5A2 NRG3 NRG4 NRGN NRIP3 NRXN3 NT5C1A NUAK1 NUP107 NUP160 NUP37 NUP58 NUSAP1 NVL NXF1 OAF OAS1 OAS2 OAS3 OAT OCA2 ODR4 OGDHL OLFM3 OLFM4 OLFML3 OOSP2 OPALIN OPTN OR10J1 OR13G1 OR2C1 OR2L13 OR2M3 OR2M5 OR2T35 OR4A5 OR4D6 OR4F6 OR51B6 OR51S1 OR52I2 OR56A1 OR56A5 OR5A1 OR5B2 OR5D14 OR8G5 OR8H3 OSGEP OTUB1 OTUD7A PAFAH1B2 PAFAH2 PAH PAK1 PALD1 PAN2 PAN3 PARP11 PARP4 PARP6 PATE1 PATL1 PCBP2 PCDH8 PCF11 PCNX4 PCP4L1 PCSK7 PDE1B PDE2A PDHX PDIA2 PDIA3 PDPN PDZD7 PDZD8 PEBP1 PELI3 PER3 PFDN5 PFKFB3 PGGHG PGLYRP3 PGLYRP4 PGR PHACTR4 PHC1 PHC2 PHLDA1 PI4K2A PIANP PIGC PIGM PIK3AP1 PINK1 PIP4K2A PIP4K2C PITHD1 PITPNM1 PITRM1 PIWIL4 PKD2L1 PKN2 PKP2 PLA2G4A PLA2G5 PLAAT3 PLAAT5 PLBD1 PLCB2 PLCE1 PLCH2 PLEKHA1 PLEKHA6 PLEKHD1 PLEKHG3 PLEKHG5 PLEKHM2 PMEL PMM2 PNN PNRC2 POLA2 POLD3 POLE POMT2 POP5 PPA1 PPFIA1 PPFIA2 PPIAL4C PPIAL4G PPIE PPIH PPIP5K1 PPM1H PPP1R13B PPP1R1A PPP1R3C PPP1R8 PPP3CB PPP4R4 PPP6R3 PRB1 PRB3 PRC1 PRDM11 PRKCB PRKCQ PRKCZ PRKD1 PRMT3 PRMT8 PRPF3 PRPF38B PRRX1 PRTG PSD PSEN1 PSME2 PTAFR PTF1A PTGES3 PTGFRN PTPN5 PTPN6 PTPRC PTPRR PWWP2B PYCR2 PYGL PYGM QSER1 RAB11FIP2 RAB13 RAB15 RAB29 RAB3B RAB3IP RAB40C RAB8B RACGAP1 RAD51AP1 RAD52 RAD9A RAP1GAP RASAL1 RASGEF1A RASGRF1 RASSF4 RB1 RBBP4 RBBP6 RBFOX1 RBM15 RBM4B RBM8A RBP4 RBP7 RCBTB2 RCC2 RCOR3 RDX RECQL REM2 RERG RERGL RESF1 RFC3 RFC5 RFX4 RGS2 RGS4 RHBDL1 RHBDL2 RHCG RIC8B RIMBP2 RIMKLB RIMS3 RIPOR1 RIT1 RNASE1 RNASE2 RNASE6 RNF11 RNF207 RNF220 RNF31 RNH1 RNLS RO60 RPA2 RPH3A RPS25 RPS6KC1 RPS6KL1 RSRC2 RSRP1 RTN1 RTN4RL2 RUBCNL RUFY2 RUMY2 RUSC1 RXRG RYR2 S100A1 S100PBP SAMD4A SASS6 SAXO6 SCAF11 SCD SCEL SCMH1 SCN2B SCNM1 SCNN1D SCP2 SCYL3 SEC11A SEC14L5 SECISBP2L SELENBP1 SEMA4A SEMA7A SERPINA1 SERPINA3 SERPING1 SERTAD4 SERTM1 SETD3 SETD6 SETDB1 SF1 SF3A3 SFPQ SFSWAP SFT2D2 SFXN2 SGMS1 SH2D1B SH2D5 SH3GL3 SH3PXD2A SHE SHOC2 SHTN1 SIAH3 SIPA1L2 SLAMF8 SLC11A2 SLC15A3 SLC15A4 SLC22A10 SLC22A9 SLC24A1 SLC25A22 SLC25A34 SLC26A9 SLC27A3 SLC35E3 SLC35F3 SLC36A4 SLC37A2 SLC38A6 SLC39A12 SLC43A3 SLC48A1 SLC5A11 SLC5A2 SLC5A8 SLC60A1 SLC6A15 SLC6A17 SLC7A7 SLC8B1 SLCO1A2 SLITRK6 SLK SMG5 SNAPC1 SNCG SNRPE SNX1 SNX7 SOAT1 SORT1 SOX13 SOX6 SP1 SPA17 SPAG6 SPATA13 SPATA17 SPATA6 SPG11 SPG21 SPMIP11 SPMIP3 SPMIP5 SPN SPRN SPRYD3 SPTB SPTBN2 SPTSSA SPX SQOR SRARP SRGAP1 SRRM4 SRSF10 SRSF11 SRSF4 SRSF9 SSRP1 SSX2IP ST6GALNAC3 ST6GALNAC5 STAC3 STAM STAMBPL1 STARD10 STAT2 STK33 STOX1 STPG1 STRC STUB1 STXBP6 STYK1 SUSD6 SV2B SVIP SVOP SYCP1 SYNDIG1L SYNE2 SYNGR3 SYT1 SYT10 SYT13 SYT14 SYT15 SYT16 SYT6 SYT7 SYT9 SZT2 TAF12 TAF1A TAF1D TAFA2 TAOK3 TAPBPL TARDBP TARS2 TAS2R20 TAS2R31 TBC1D12 TBC1D4 TBX15 TCEA3 TCEANC2 TCERG1L TCF12 TCHP TCTN1 TECPR2 TEDDM1 TEP1 TESPA1 TEX35 TEX9 TFCP2 THEM5 THSD4 TIMELESS TIPIN TLL2 TLR5 TMBIM4 TMCC2 TMED5 TMEM132D TMEM151A TMEM167B TMEM183A TMEM218 TMEM229B TMEM240 TMEM255B TMEM263 TMEM265 TMEM51 TMEM63C TMPO TMPRSS12 TMT1B TMX1 TNFRSF19 TNFRSF1B TNFSF13B TNFSF18 TNNT2 TOLLIP TOMM20 TOR1AIP1 TOR1AIP2 TPBGL TPPP2 TPR TPRG1L TRAPPC6B TRHDE TRIM17 TRIM21 TRIM58 TRIM66 TRIM8 TRIT1 TRMT13 TRMT5 TRUB1 TSLIG1 TSPAN19 TTBK2 TTC17 TTC23 TTC7B TTF2 TTLL10 TTLL7 TUBA1B TUBGCP3 TUT4 TXLNA TXNDC16 TXNIP TYRO3 UBC UBE2L6 UBQLNL UCHL3 UCN3 ULK1 UNC13C UPF3A URB2 UROS USF1 USP3 USP44 USP5 UTP20 VAMP1 VANGL2 VASH1 VCAM1 VIM VPS13C VPS26A VPS29 VSTM4 VSTM5 VSX2 WARS1 WARS2 WASHC4 WDFY4 WDR37 WDR73 WDR76 WDR90 WDTC1 WEE1 WIF1 WLS WNT10B WRAP73 WSB2 YBX1 YBX3 YY1AP1 ZBED6 ZBTB1 ZBTB39 ZBTB40 ZC3H11A ZC3H12C ZC3H13 ZCCHC8 ZDHHC20 ZEB1 ZFAND6 ZFP36L1 ZFYVE26 ZFYVE27 ZMYM1 ZMYM4 ZMYND11 ZNF10 ZNF26 ZNF365 ZNF384 ZNF646 ZNF678 ZNF691 ZNF692 ZNF740 ZNF75A ZNF771 ZNF84 ZNRD2 ZRANB1 ZRANB2
